Gene lists read by software from the paper's tables and supplementary files (Rummagene). Names were converted to human gene symbols, whatever the organism studied; row order is not kept.

Genes (13): PARP1 ERG PTEN ETV1 CDKN1B MYC MAP3K7 CHD1 PIK3CA FOXA1 TP53 SPOP RB1
Column: cancers-13-03272.nxml--A

Genes (13): AKT1 FOXA1 MYC SPOP ETV4 ATM MAP3K7 PARP1 TP53 CHD1 BRCA1 BRCA2 PTEN
Column: cancers-13-03272.nxml--B

Paper: PMC8269091
